Gene lists read by software from the paper's tables and supplementary files (Rummagene). Names were converted to human gene symbols, whatever the organism studied; row order is not kept.

Genes (79): FGFBP3, GOPC, TRPM5, ZNF629, ASL, CHCHD6, ZNF12, DDX11, NOXO1, BCL7B, CCDC32, DNAJC2, DEK, FBLIM1, MRPL23, CDCA7, H1-10, SLC33A1, APRT, CISH, PTX3, MRPL12, COMTD1, DOLPP1, DUS4L, TAF11, CCDC88C, COPS9, COL6A3, SLC38A3, CEBPG, DGKA, MAP3K20, PCMTD1, ZMYND12, SLC17A5, FJX1, SCN3A, DNAAF2, CAV1, SINHCAF, NEUROD1, COL5A1, ARMH3, NEURL3, AKR1B10, KLHL25, ARX, CTR9, TWSG1, MAP1LC3A, MMP15, FBXO17, PTS, ZFP41, DLL3, BPGM, MPLKIP, SOCS2, TMEM44, OGFR, ZFP30, HELQ, WTIP, SHISA2, PAFAH1B3, TRIM47, RESP18, GADD45G, DGKK, MEX3D, NOA1, PRELID1, RTRAF, RRP15, RIMS4, SEC14L3, BARHL1, VPS26A
Column: gb-2007-8-10-r229.nxml--Human_Entrez_Gene_symbol; gb-2007-8-10-r229-S3.xls-SuppT2-HumanSym
Caption: An example of this would be genes expressed in the heart at Theiler stage **2**  Genes showing developmental expression bias in human and mouse brainASLPTSAPRTDGKABCL7BCAV1CEBPGNEUROD1PAFAH1B3MRPL12DEKSOCS2SLC33A1H1FXSLC38A3DUS4LOGFRDLL3PTX3RESP18CISHFJX1MRPL23DKFZP434B0335C14orf166FLJ20297C14orf104FAM60AC4orf14DOLPP1GOPCTWSG1FLJ14001CHCHD6MGC10911MAP1LC3ANOXO1FLJ14640ZMYND12TRIM47CCDC32PCMTD1HEL308C10orf76RKHD1TMEM46FBXO17RIMS4LOC143678KIAA1509LOC146167MMP15GADD45GTRPM5SEC14L3TMEM44FLJ14397ZRF1CGI-115ZAKKLHL25C7orf11LINCRCOL6A3SH2BP1PX19COMTD1FLJ11021DGKKLOC401399C10orf13CDCA7COL5A1BPGMTAF11SCN3ASLC17A5FBLIM1WTIPZFP41ZNF629ZNF12VPS26AAKR1B10DDX11ARXLOC387876BARHL1MYEOV2ZFP30

Paper: PMC2246303
